Source: Rummagene, which extracts columns of genes from supplementary tables. Genes are given as human symbols even where the study used another organism, and not in the table's order.

Genes (12): PRDM2, DSCAM, GBA1, ARHGAP32, MINK1, FMO4, RNF144A, TCF24, SLC2A14, LRRC3, OLFML2A, CD163L1
Column: 41598_2022_Article_6755.nxml--Gene
Caption: Study workflow and summarized outcomes are shown in Supplementary Fig. S**1**  Significant candidate loci identified by fine-mapping after genome-wide association studyPRDM2GBAFMO4RNF144AHDAC4,LOC150935LINC01237SPCS3,VEGFCTCF24OLFML2AMYEOV,LINC01488ARHGAP32CD163L1SLC2A14CUL4A,LAMP1MIR365A,PARNMINK1NAPA-AS1DSCAMLRRC3RFPL2,SLC5A4

Paper: PMC8854430
